Gene lists read by software from the paper's tables and supplementary files (Rummagene). Names were converted to human gene symbols, whatever the organism studied; row order is not kept.

Genes (29): BEST4, CA1, CA4, CDH3, CEACAM7, CEMIP, CLCA4, CXCL8, EPB41L3, GUCA2B, IL6R, MALL, MMP1, MMP7, MS4A12, MUSK, OTOP2, PMEPA1, SCD, SCGN, SECTM1, SEMA6A, SLC6A6, SMPD1, TGFB1, TMIGD1, USP2, WNT5A, XPOT
Column: ott-9-3313.nxml--Gene
Caption: could be helpful for further understanding the critical involvement of these genes in CRC (**Table 5**)  Biomarker analysis of selected genesCDH3CEACAM7CLDN1IL8IL6RMMP1MMP7TGFB1

Genes (8): CDH3, CEACAM7, CLDN1, CXCL8, IL6R, MMP1, MMP7, TGFB1
Column: ott-9-3313.nxml--Symbol
Caption: could be helpful for further understanding the critical involvement of these genes in CRC (**Table 5**)  Biomarker analysis of selected genesCDH3CEACAM7CLDN1IL8IL6RMMP1MMP7TGFB1

Paper: PMC4898422
